Paper: PMC6525645
Source: Rummagene, which extracts columns of genes from supplementary tables. Genes are given as human symbols even where the study used another organism, and not in the table's order.

Column: v1.xml-Table_1-Immortalized_human_Endothelial_Cells
Genes (5): CDH5, CGN, IL6, OCLN, TLR2
